Paper: PMC6232147
Gene lists read by software from the paper's tables and supplementary files (Rummagene). Names were converted to human gene symbols, whatever the organism studied; row order is not kept.

Column: 41408_2018_149_MOESM3_ESM.xlsx-Proband-Gene
Caption: Supplementary Table 7
Genes (63): ABCA13, ACE2, ADAMTS18, ADGB, ADGRL3, AHNAK, ANK3, BAALC, BMP10, CCL19, CPAMD8, CPOX, DDX3X, DTX4, EFCAB7, ERICH6, FMN2, FRYL, FSIP2, GABRG2, GGA1, KCNE1, KEL, KIAA0319, KIAA1614, LAG3, MID1, MN1, MROH2B, MUC6, NALF1, NHEJ1, NOL6, NPHP1, NRXN1, OR5W2, PCMTD1, PLSCR5, PNPT1, PRAMEF12, PRDM1, PSD2, R3HDM1, RGS12, RIMS2, SEMA3A, SLC14A2, SLC36A4, SMYD2, SOCS7, STAT3, TLR9, TLX3, TMCO5A, TMPPE, TMPRSS12, TSGA10, TSPAN18, UNC13C, USP34, VPS13B, WDR48, ZNF181

Column: 41408_2018_149_MOESM3_ESM.xlsx-Affected_brother-Gene
Caption: Supplementary Table 7
Genes (146): ABCA10, ACTRT2, ADCY10, AFF3, ALG8, ALKBH2, ANGEL1, ANKLE1, ANLN, AP1B1, APBA3, APOBEC3H, ARHGEF16, ARRB2, ARSD, BARD1, BSND, C11orf16, CASP8, CASP8AP2, CASQ2, CAT, CCDC88B, CCER2, CD207, CDC42BPG, CDH26, CEP128, CHD8, CHSY1, CNN2, COG6, COL6A5, COL7A1, CYFIP2, DBNDD1, DCAF13, DEFB132, DNAH9, DNHD1, EFCAB13, EGF, EHD1, ELMO1, ETV5, EXOC3L4, FBXO4, FCGBP, FGGY, FOCAD, FREM3, GJB2, GPR137, GPR158, GPSM1, GXYLT1, HEATR6, HEATR9, HEXA, HIPK3, HMMR, HNF1A, IL12B, IRAK3, KANK3, KAT8, KDM3B, KIF20B, KMT2D, KNSTRN, KRT2, KRT5, KRT84, KRTAP29-1, LILRB4, LRP1B, LRRC14B, MC5R, METTL4, MTCH2, MUC16, MUC3A, MUC6, MYCBPAP, NCOR2, NFASC, NYAP2, OR14A16, OR1L3, OR4C16, OR4L1, PABPC1, PBOV1, PIK3C2G, PIP5K1A, PLAG1, PLEKHA4, PLPP3, PRDM2, PRICKLE4, PRUNE2, PSPH, PTPRQ, RBIS, RCE1, RIMBP2, RLF, RRAS, RUBCN, RXYLT1, SCARF2, SCML4, SF1, SH3RF1, SPIDR, SVOPL, TAS2R46, TASOR2, TBX18, TBX2, TEAD2, TEP1, TEX13A, TK2, TMEM150B, TMEM184A, TMPRSS5, TNFRSF10A, TNFRSF10C, TNFRSF10D, TPI1, TPRN, USP13, USP36, VAT1L, VWA8, ZBTB10, ZFPM1, ZNF257, ZNF280D, ZNF3, ZNF408, ZNF461, ZNF473, ZNF474, ZNF714

Column: 41408_2018_149_MOESM2_ESM.xlsx-Autosomal_recessive_model-Set_of_39_candidate_variants_for_the_autosomal_recessive_model
Caption: Supplementary Table 3
Genes (27): ABCA12, BOLL, BZW1, CD4, CD44, CDH23, FHIP1A, GP6, H6PD, LILRB3, MANF, MAP2, MROH2A, NLRP2, NOSTRIN, PARD3B, PCMT1, PLEKHM3, RDH13, RFTN2, RPS9, SARDH, SATB2, SGO2, SHANK2, TDO2, UNC80

Column: 41408_2018_149_MOESM2_ESM.xlsx-X-linked_recessive_model-Set_of_9_candidate_variants_for_the_x-linked_recessive_model
Caption: Supplementary Table 3
Genes (7): ATP2B3, COL4A6, IQSEC2, MECP2, NRK, RGN, RPS6KA6

Column: 41408_2018_149_MOESM1_ESM.docx-6-Target_genes
Caption: index patient was 35 years old, when he presented with nasal blockage in March 20**1**  Supplementary Files
Genes (6): FHIP1A, GP6, HNRNPH2, LILRB3, NLRP2, RDH13
